Source: Rummagene, which extracts columns of genes from supplementary tables. Genes are given as human symbols even where the study used another organism, and not in the table's order.

Genes (11): COL1A1, WNT6, WNT7A, COL5A3, TERT, WNT4, COL1A2, COL5A2, WNT3, WNT9B, WNT10A
Column: ddy074.nxml--Human_ortholog
Caption: collagens, col1a1a, col1a2, col5a2b and col5a3b, were selected for further investigation (Fig. 8 and **Table 2**)  Summary of select downregulated genesCOL1A1COL1A2COL5A2COL5A3TERTWNT3WNT4WNT6WNT7AWNT9BWNT10A

Paper: PMC5932568
